Gene lists read by software from the paper's tables and supplementary files (Rummagene). Names were converted to human gene symbols, whatever the organism studied; row order is not kept.

Genes (49): AGO2, CHP1, TMTC2, KIF27, NPS, PTPN21, GATB, EVA1A, ASTN2, JPT1, TGIF1, GRM8, INO80, EXD1, FHIP1A, ANTXR2, CDH23, AAR2, SUMO2, STXBP5, NOG, RMI1, RUNX1, KCTD1, SPATA7, CAPN15, CDH8, KCNAB1, COL11A1, SLX9, QNG1, ITPKA, TMEM40, ZAP70, RBFOX1, HNRNPK, FHOD3, CADM2, CTC1, PSAP, PTK2, PRR20A, ZC3H14, NFATC2, GKAP1, TMEM131, DNAH9, GARIN2, ARMC7
Column: 41598_2022_26413_MOESM4_ESM.xlsx-SNPs-Unnamed_13
Caption: Supplementary Tables

Genes (60): WDR49, TMEM101, PYY, SYT16, CDH23, WNT2B, GPC5, PRCP, ANTXR2, MAP3K8, TNRC6B, UPK2, C8orf34, GALNT9, SORCS3, SLC22A7, FMN1, EFEMP1, SHISA9, CDCA7, SLC44A2, CTTNBP2NL, ITGAX, SCARA5, SLFN12, HDGF, GATB, MON2, NDC80, CDH13, COL23A1, RGS6, ZAP70, MRPL24, METTL25B, APBA1, PKHD1, CADM2, ITGAM, ZNF318, NFATC2, MAP3K11, RBFOX1, FIP1L1, BTRC, ANO1, PRKCB, COL11A1, ITPK1, ISG20L2, PCNX3, TMEM131, BCL11B, DLG2, ATP10A, PSAP, CRIP3, NPBWR1, SDK1, UMAD1
Column: 41598_2022_26413_MOESM3_ESM.xlsx-SNPs-Unnamed_13
Caption: cord (cervical c-1) (differentially expressed genes-upregulated adjusted p-value = 0.039). (Supplementary Files S1 and **S3**)  Supplementary Tables

Genes (9): HAPSTR1, TGIF1, TENM3, EVA1A, RBFOX1, QNG1, NPS, AGO2, STX5
Column: 41598_2022_Article_26413.nxml--Gene

Paper: PMC9800371
